Paper: PMC11094986
Gene lists read by software from the paper's tables and supplementary files (Rummagene). Names were converted to human gene symbols, whatever the organism studied; row order is not kept.

Column: 12864_2024_Article_10387.nxml-Table_1-Statistical-approaches
Genes (13): IL23A, STAT2, HSPA1A, RFC2, HSPA12B, CDH9, IRF3, LRFN5, HSPB9, DNAJB14, MITF, NBEA, DNAJC1

Column: 12864_2024_Article_10387.nxml-Table_2-Statistical-approaches
Genes (9): TSHR, LPL, AGPAT1, IGFBP3, ABCB1, ACACA, SUPT3H, PRLR, LEPR

Column: 12864_2024_10387_MOESM1_ESM.xlsx-Table-S2-Unnamed_1
Genes (79): NTN4, CBFA2T2, ALX3, SAMD12, BPIFA2, SYPL1, FBXW4, ACVR2A, RAD51B, AKAP6, KHDRBS2, ATAD2, NBEAL1, GALNT13, DNM3, PTP4A2, DAW1, KIFAP3, ASB1, ARHGAP15, EXOC6B, KITLG, PRRC2C, NEO1, SEMA5B, ABCB1, CATSPERT, IGF2BP2, TMEM123, SMAD7, KRT8, GRIK2, JAZF1, CHST8, WBP4, HDAC9, CHD7, TMEM177, PRLR, APOOL, BAZ2B, CDH8, CRADD, TG, GRIA4, WNT4, VPS13B, SERPINB7, GABRB1, LMBRD1, DNAJC1, ACAN, TMCO4, TGM3, LEPR, IRF3, DCLK1, HHLA2, MAML2, TRERF1, IBTK, GSC, PTPN4, RSPO3, AUTS2, SUPT3H, GPR39, RFC2, PCDH9, DUSP22, ATP8B4, PRKCE, TSHR, ENPP3, VPS16, MITF, PDE4D, MARK1, PTPRA

Column: 12864_2024_10387_MOESM1_ESM.xlsx-Table-S3-Unnamed_1
Genes (72): FGF9, CCDC91, CCDC7, WDR64, IBTK, AP2A2, DCLK1, NEUROG3, PLEKHA7, LONP2, SUPT3H, CPA6, UBE2V1, POC1A, MICU2, RFX4, PROM1, MITF, SPEF2, EXOC6B, LEPR, KITLG, KIFAP3, ABL2, HELZ, HDAC9, ADK, RYR2, RXFP2, PIGK, GPC6, TOX, STIM1, ANGPT1, USP48, VPS13A, VGLL2, ATP8B4, GABBR2, NR6A1, WNT2B, TCF7L1, DENND1A, DNAJC1, NBEA, KIAA0232, DACH1, MUC6, TSHR, DLC1, ARFGEF1, SBF2, EYA3, KCTD8, PAX2, FAM20B, UBE2K, SLAMF1, TGFBR3, JAZF1, PAPPA2, LATS2, MYCBP2, CCSER2, SPAG17, DAGLA, RAMP3, CWC27, SLC38A9, KCNT2, MLLT10, VPS13B
